Gene lists read by software from the paper's tables and supplementary files (Rummagene). Names were converted to human gene symbols, whatever the organism studied; row order is not kept.

Genes (283): ACTN4, AHR, AHRR, AIP, AKNA, ALX3, ANKRD42, AR, ARNT, ASCL1, ATF2, ATF4, ATN1, BACH1, BACH2, BARD1, BAZ1A, BMAL1, BRCA1, BRD2, BRD4, BTG2, BTK, CARM1, CBL, CC2D1A, CDKN2A, CDKN2C, CEBPA, CEBPB, CEBPD, CITED2, CNOT7, CREB1, CREBBP, CREM, CTBP1, CTNNB1, CYLD, DACH1, DDIT3, DEAF1, DLAT, DNMT1, DNMT3B, DPF2, EBF1, EBF2, ECSIT, EED, EFNA2, EGR1, EGR2, EHF, ELANE, ELF3, ELK3, EP300, EPAS1, ESR1, ESR2, ETS1, ETS2, EZH2, FOS, FOSL1, FOXA3, FOXF2, FOXM1, FOXO1, FOXO3, FOXO4, FOXP1, GATA2, GFI1, GLI1, GLI2, H1-2, H2AX, HAND2, HDAC11, HDAC3, HDAC6, HIF1A, HIPK2, HIVEP3, HMGA1, HMGB1, HMGB2, HOXA10, HOXC6, HTT, ID2, ID3, IFI16, IL12B, ING1, IRF1, IRF2, IRF3, IRF4, IRF5, IRF7, IRF8, IRF9, JUN, JUNB, JUND, KAT2B, KCNIP3, KDM3A, KDM4A, KDM6B, KEAP1, KLF11, KLF16, KLF4, KLF6, KMT2C, LBX1, LDB1, LMNA, LMO2, LRRFIP1, MAFB, MAFF, MAFG, MAFK, MECOM, MED1, MED13, MEF2C, MEF2D, MEN1, MEOX2, MRTFA, MRTFB, MSC, MSX2, MYB, MYBBP1A, MYC, MYOD1, NCOA1, NCOA2, NCOA3, NFAT5, NFATC1, NFATC2, NFATC3, NFE2L1, NFE2L2, NFIC, NFIX, NFKB1, NFKB2, NFKBIA, NFKBIE, NFKBIZ, NFYA, NKRF, NKX2-1, NKX2-3, NLRC5, NOTCH1, NOTCH2, NR1H2, NR1H3, NR1H4, NR1I2, NR3C1, NR3C2, NR4A2, NR5A2, NRF1, NRIP1, OLIG2, ORC2, OTX2, PARP1, PARP9, PBX2, PDX1, PGR, PML, POU2F1, POU3F4, PPARA, PPARG, PPARGC1A, PRDM1, PRDM16, PRKCB, PRMT5, PRRX2, PTH, RARA, RARG, RBPJ, RECQL, RECQL4, REL, RELA, RELB, RFX3, RORA, RORC, RXRA, RXRB, SERTAD2, SIRT1, SIX3, SIX5, SLC30A9, SMAD1, SMAD2, SMAD3, SMAD4, SMAD5, SMAD7, SMARCA2, SMARCA4, SMARCB1, SNAI1, SOAT1, SOX2, SOX21, SOX4, SP1, SP3, SPI1, SQSTM1, SREBF1, SREBF2, SRF, SS18, STAT1, STAT2, STAT3, STAT4, STAT5A, STAT5B, STAT6, SUFU, TAF4, TBX5, TCF20, TCF7, TCF7L2, TCL1A, TEAD2, TEAD3, TET3, THRA, THRB, TOPBP1, TP53, TP63, TP73, TRIM24, TRIM63, TRIM66, TRIP11, TSC22D3, TSHZ3, TWIST1, UBP1, USP21, USP7, VDR, VHL, WBP2, WT1, YBX1, YY1, YY2, ZBTB16, ZBTB7B, ZFP36, ZNF281, ZNF467, ZNF521, ZXDC
Column: pnas.2302143120.sd05.xlsx-158_UpstreamReg-Â_2000-2020_QIAGEN_All_rights_reserved
Caption: Dataset S05 (XLSX)  Click here for additional data file

Genes (5): EFNA1, KLHL21, NR0B2, P2RY1, RORC
Column: pnas.2302143120.sd11.xlsx-GO_Molecular_Function-Down_regulated
Caption: Dataset S11 (XLSX)  Click here for additional data file

Genes (1446): A1CF, ABCA1, ABCC4, ABCC5, ABCD2, ABCD4, ABCG2, ABHD11, ABHD18, ABHD5, ABHD8, ABI3, ABLIM1, ABTB2, ACAA1, ACER3, ACOT9, ACOX1, ACOXL, ACP2, ACSL1, ACSS2, ACTN1, ACTR10, ACTR2, ACTR3B, ACVR1, ACVR2A, ACVRL1, ACY1, ADAM17, ADAM8, ADAMTS1, ADAMTSL5, ADAR, ADCK1, ADCY7, ADORA2B, AFG2B, AFP, AGFG2, AGPS, AGTPBP1, AHRR, AHSA1, AKAP1, AKAP3, AKAP6, AKIRIN1, AKR1B10, ALAS1, ALDH1A3, ALDH5A1, ALG2, ALPK3, AMBRA1, AMD1, AMDHD2, AMHR2, AMZ1, ANKFY1, ANKRD26, ANKRD33B, ANO10, AP1G2, AP1S2, AP1S3, AP3D1, AP5B1, AP5S1, APAF1, APBA1, APBB1IP, APIP, APPL2, ARAP1, ARAP3, ARC, AREL1, ARFGAP2, ARFGEF2, ARHGAP1, ARHGAP15, ARHGAP21, ARHGAP23, ARHGAP39, ARHGAP45, ARHGDIA, ARHGDIG, ARHGEF1, ARHGEF3, ARHGEF40, ARID4A, ARL10, ARL4A, ARL5B, ARNT2, ARRDC3, ARSA, ARVCF, ASAP1, ASB10, ASL, ASNS, ASPH, ATAD2B, ATAD3A, ATF7IP2, ATG12, ATG13, ATG2B, ATP13A4, ATP2B4, ATP6AP1, ATP6AP2, ATP6V0D1, ATP6V0E1, ATP6V1D, ATP8B4, ATXN3, AZI2, B3GALNT1, B4GALT4, B4GALT5, B4GALT7, BATF, BATF2, BAZ2B, BBLN, BBOF1, BBS7, BCL2A1, BCL2L13, BCL6, BCL7A, BCLAF1, BCOR, BDH2, BICDL1, BID, BIK, BLCAP, BLK, BLOC1S3, BLOC1S6, BLVRA, BLVRB, BMAL2, BMS1, BROX, BST1, BTG2, BTG3, BUB1, C10orf71, C10orf90, C19orf38, C1QB, C1QC, C1R, C1orf162, C1orf174, C4orf54, C5AR1, C6orf62, C9orf78, CA13, CABLES2, CACNA1A, CACNA1B, CALCRL, CAMK2A, CAPN9, CAPRIN1, CARD11, CARD6, CARD9, CARHSP1, CARS1, CASP8, CAST, CAT, CBFA2T3, CBX2, CCDC71L, CCDC73, CCL2, CCL4, CCND1, CCR1, CCR7, CCRL2, CD14, CD274, CD276, CD300LD, CD300LF, CD300LG, CD302, CD36, CD37, CD38, CD5, CD53, CDA, CDC14B, CDC25B, CDC37, CDC42EP2, CDK5RAP1, CDK9, CDKN2C, CDKN2D, CDS2, CDYL2, CEACAM1, CEACAM19, CEBPB, CEBPE, CELSR3, CEMIP2, CENPB, CENPW, CEP162, CEP170B, CEP72, CERS6, CERT1, CFB, CFP, CGAS, CHCHD7, CHD3, CHLSN, CHMP4B, CHN2, CHST14, CHST7, CIAO1, CIITA, CIROZ, CISH, CIZ1, CKAP5, CKB, CLCN5, CLCN6, CLCN7, CLDN12, CLEC12A, CLEC16A, CLEC4D, CLEC4E, CLEC6A, CLEC7A, CLIC1, CLN3, CLN5, CMBL, CMPK2, CMTM3, CMTM8, CNDP2, CNGA3, CNOT12, CNPY3, CNTRL, COG2, COL4A5, COMMD10, COMMD7, COQ4, CORO1A, COXFA4L3, CPED1, CPSF2, CREB3, CRLF2, CRLF3, CRNKL1, CRYBG1, CSF2RA, CSF3, CSF3R, CSN3, CSNK2A1, CSRNP2, CSTB, CSTF2T, CTBS, CTH, CTNNAL1, CTNNBL1, CTSA, CTSC, CTSF, CTSK, CTSZ, CWC27, CX3CL1, CXCL10, CXCL3, CXCR2, CXCR3, CXXC5, CYB5R1, CYB5R5, CYBB, CYBC1, CYFIP1, CYFIP2, CYP4F2, CYP4V2, CYSLTR1, CYTH2, DAB2, DAGLB, DAPK1, DAPP1, DAXX, DCAF17, DCBLD2, DCK, DCLK2, DCLRE1C, DCP2, DCUN1D3, DDC, DDIT3, DDIT4, DDX1, DDX24, DDX31, DDX60, DENND1A, DENND1C, DENND2A, DENND2B, DENND2C, DEXI, DFFB, DHDH, DHRS7, DHRS9, DHX58, DLD, DLST, DMPK, DMWD, DNAAF9, DNAJC10, DNAJC5, DNPEP, DNTTIP1, DOCK10, DOCK3, DOK2, DOK3, DPM2, DPP7, DRAM1, DRC9, DSN1, DTNBP1, DTWD1, DTX1, DTX4, DUSP2, DYNC1H1, DYNC2I2, DYNLT2, EBI3, ECM1, EDIL3, EDN1, EEIG2, EFCAB7, EFHD2, EFNA1, EGR2, EHBP1, EHD2, EHD4, EIF2AK2, EIF2B2, EIF2S2, EIF3C, EIF3M, EIF4E3, EIF6, ELL, ELMO1, EMC4, EMC7, EMILIN2, EML1, ENTREP1, EPAS1, EPDR1, EPSTI1, EQTN, ERICH1, ERP29, ESF1, ESR1, ESYT1, ETV1, ETV4, EXO1, EXTL1, EYA4, F11R, F3, F7, F9, FABP3, FABP4, FAM151B, FAM167A, FAM167B, FAM234B, FAM50A, FAM53B, FAM78B, FASTKD3, FBXL14, FBXO15, FBXO6, FBXW2, FCF1, FCGR1A, FCGR2B, FERMT3, FEZ2, FGD6, FGF13, FJX1, FKBP14, FKBP1A, FKBP1B, FLCN, FLII, FLNA, FLRT2, FLT1, FMNL2, FMO5, FNDC7, FOS, FOSL1, FOSL2, FOXA1, FOXRED1, FPGS, FRMD6, FUBP3, FUCA2, FUT8, FXYD5, FYRD1, FZD5, GAA, GAB1, GABPB1, GADD45G, GALK2, GALNT3, GALNT6, GAPT, GAPVD1, GAS7, GASK1B, GATA3, GATM, GBA1, GBP2, GBP3, GBP4, GBP5, GBP6, GBP7, GCDH, GCH1, GCLC, GCM2, GCNT1, GDA, GDI2, GDPD5, GET1, GFM2, GGA1, GGT7, GID8, GIPR, GJA5, GLE1, GLIPR2, GMEB2, GMFG, GMPR2, GNB3, GNE, GOLGA2, GOLIM4, GPAT3, GPATCH2L, GPD1, GPD2, GPR107, GPR137, GPR180, GPR35, GPR55, GPR68, GPRC5A, GPT, GRHPR, GRIPAP1, GRN, GSS, GTF2A1, GTF2F1, GTF2IRD1, GTF3C5, GTPBP10, GTPBP2, GYS1, HAP1, HARBI1, HAT1, HAVCR2, HAX1, HCLS1, HCN3, HDC, HDHD5, HEATR5A, HECTD2, HECW2, HELZ2, HGS, HILPDA, HK1, HK3, HLA-DMB, HMOX1, HOOK2, HPGDS, HPSE, HS1BP3, HSD17B11, HSD17B12, HSD17B2, HSP90AA1, HSPB7, IARS1, ICE2, ID1, IDH1, IDNK, IDUA, IER3, IFI16, IFI35, IFI44, IFIH1, IFIT1, IFIT1B, IFIT2, IFIT3, IFITM3, IFT122, IFT56, IGF2R, IGSF11, IGSF3, IGSF6, IGSF8, IGSF9B, IL12RB1, IL15RA, IL16, IL1A, IL1B, IL1RN, IL23A, IL27, IL33R, IL36A, IL36G, IL4R, IL6, INO80, INPP1, INPPL1, INTS6L, IP6K2, IP6K3, IPO4, IQGAP2, IRAG2, IRAK3, IRF4, IRF7, ISG20, ITCH, ITGA9, ITGAM, ITGB1BP1, ITGB2, ITGB4, ITPRID2, ITPRIP, ITPRIPL1, ITPRIPL2, ITSN1, ITSN2, JADE2, JARID2, JUNB, KANSL2, KATNAL1, KATNBL1, KAZN, KCNA3, KCNK2, KCNK6, KCTD6, KDM2B, KDM4A, KDM6B, KIDINS220, KIF16B, KIF3B, KIFC3, KIN, KLHL21, KLHL3, KLHL42, KLRD1, KNOP1, KPNA4, KSR1, KSR2, KYAT3, L1CAM, LAG3, LAMB3, LCMT2, LCP2, LDAH, LDLRAD3, LFNG, LGALS8, LGALS9B, LIF, LILRB3, LIMD2, LIMS2, LIN28B, LIX1, LMNA, LMO2, LMO4, LMTK1, LPAR5, LPCAT2, LPCAT4, LRFN3, LRIG3, LRP4, LRPAP1, LRRC20, LRRC39, LRRC42, LRRC8A, LRRCC1, LRRK2, LRSAM1, LSM3, LSM8, LYL1, LYN, LYZ, LZTS3, M1AP, MAB21L3, MACIR, MACROH2A1, MAGED2, MANBA, MANBAL, MAOA, MAP1LC3A, MAP2K1, MAP2K3, MAP2K6, MAP3K15, MAP3K5, MAP3K9, MAP4K2, MAPK11, MAPKAP1, MAPRE1, MAPT, MARCHF7, MARCKSL1, MARCO, MASTL, MAX, MBD5, MBOAT1, MBOAT7, MBP, MCEMP1, MCM10, MCPH1, MCUB, MDM2, MED27, MEIS3, METRN, METTL6, MFSD1, MGST2, MICAL2, MICAL3, MIER3, MINDY3, MIPOL1, MITD1, MKX, MLKL, MMADHC, MMD, MMP12, MMP13, MMP2, MMP9, MORC3, MORN2, MORN5, MPLKIP, MPP1, MPP3, MPPE1, MPZL1, MRC1, MRGBP, MRPL32, MRPS2, MRPS35, MRRF, MSH3, MSRB1, MT-ND3, MTCH2, MTFR2, MTHFR, MTLN, MTMR7, MTRR, MTTP, MXD1, MXRA8, MYADM, MYD88, MYEF2, MYH10, MYO1C, MYO1D, MYO1G, MYOZ1, MYPOP, N4BP1, N4BP3, NAA20, NAB2, NAIP, NAMPT, NARS1, NCAPG2, NCF2, NCSTN, NDST2, NDUFA8, NDUFS3, NECTIN2, NEDD9, NEO1, NEURL2, NEURL3, NFATC1, NFIL3, NFIX, NIBAN2, NIBAN3, NINJ1, NINL, NIPSNAP1, NLGN2, NLN, NLRC4, NLRC5, NLRP10, NMT2, NOA1, NOTCH1, NPC1, NPEPL1, NPEPPS, NPHP3, NQO2, NR1H3, NR2F6, NRG4, NSD3, NSFL1C, NSMAF, NSUN6, NT5DC2, NTMT1, NUDT12, NUDT16, NUP160, NUP188, NUPR1, OAS1, OAS2, OAS3, OCRL, ODC1, OGFR, OLA1, OLFM1, OLFML3, OMA1, OR2V1, ORC4, ORC5, ORMDL1, OSBPL3, OSER1, OSM, OTULIN, P2RX1, P2RY2, P4HA1, P4HA2, PADI1, PANK1, PARP10, PARP12, PARP3, PATZ1, PAX3, PCDH7, PCDHAC2, PCED1A, PCGF5, PCNA, PCSK7, PDCD1, PDCL, PDE3B, PDE7A, PDE8A, PDHX, PDLIM7, PEDS1, PEPD, PER1, PEX16, PFKFB3, PFKP, PGF, PGM2, PGM2L1, PHF10, PHF11, PHLDA1, PHOSPHO2, PHYH, PIANP, PIAS3, PID1, PIGP, PIGT, PIK3CG, PIK3R6, PILRA, PIM2, PIM3, PIP4P1, PISD, PITPNM2, PKN3, PKP4, PLA1A, PLA2G4F, PLAGL2, PLCB2, PLCB3, PLD2, PLEKHA4, PLEKHA5, PLEKHG2, PLEKHG5, PLIN2, PLOD3, PLPP2, PLPP7, PLSCR3, PLXND1, PML, PNKD, PNKP, PNMA8A, PNP, PNPLA7, PNPT1, POFUT3, POMGNT2, POMT1, PON2, PON3, PPARGC1B, PPAT, PPFIBP1, PPFIBP2, PPIC, PPME1, PPP1R11, PPP1R13L, PPP1R15A, PPP1R3B, PPP2R1A, PPP2R5B, PPP6C, PPTC7, PRDM9, PRKAR1B, PRKD3, PRKRA, PRKX, PRMT2, PRNP, PROCR, PRPF40A, PRPF6, PRPS1, PRR14, PRRG4, PRSS50, PRXL2A, PSD3, PSD4, PSEN1, PSEN2, PSMA2, PSMA3, PSMA6, PSMB7, PSMC1, PSMC3, PSMD14, PSMF1, PSTPIP1, PSTPIP2, PTAFR, PTGDS, PTGER4, PTGES2, PTGR1, PTGS1, PTGS2, PTK2B, PTP4A3, PTPA, PTPMT1, PTPN22, PTPRO, PTRH1, PTTG1, PXK, QPCT, RAB14, RAB31, RAB39A, RAB6A, RABEPK, RABGAP1, RABGEF1, RAF1, RALGAPA2, RALGAPB, RALGDS, RALGPS1, RALY, RAPGEF2, RARS1, RASA1, RASGEF1B, RBBP8, RBCK1, RBM18, RBM43, RBMS1, RBPMS, RC3H2, RCAN1, RCN1, RDH11, REEP5, RELL1, RENBP, REPS1, RFFL, RGL2, RGS11, RGS14, RGS19, RGS3, RHBDF2, RHOBTB1, RHOBTB2, RIC8A, RIGI, RILPL1, RIN2, RIOK3, RIPK1, RIPK2, RITA1, RNASEH2C, RND1, RND3, RNF114, RNF135, RNF144B, RNF180, RNF213, RNF34, RNF43, RNFT2, RNH1, RNPEP, RPGRIP1, RPL35, RPN2, RPS6KA4, RPUSD3, RRAGD, RRP1B, RSAD2, RSBN1, RTF2, RTL5, RTN2, RTN4, RTP4, RUFY4, RUNDC3B, RUNX2, S100A6, SALL3, SAMD9L, SAMHD1, SARS1, SAT1, SAV1, SCAMP5, SCIMP, SDC3, SDC4, SDR42E1, SEC23B, SEC61A2, SELENON, SEMA4B, SERBP1, SERPINA3, SERPINB6, SERPIND1, SERPINE1, SERPINF1, SERTAD1, SESN1, SET, SETDB2, SETX, SF3B6, SFMBT2, SFN, SGMS2, SGTB, SH2B2, SH2D3C, SH3BGRL2, SH3BP1, SH3BP4, SH3KBP1, SH3PXD2A, SH3PXD2B, SHISA5, SIGLEC1, SIGLEC9, SINHCAF, SIRPA, SKIDA1, SLAMF8, SLAMF9, SLC12A6, SLC12A7, SLC16A3, SLC16A8, SLC23A2, SLC25A13, SLC25A24, SLC25A26, SLC25A42, SLC27A4, SLC28A2, SLC2A6, SLC35A4, SLC38A7, SLC3A2, SLC43A3, SLC49A3, SLC66A3, SLC6A13, SLC71A2, SLC7A11, SLC7A2, SLC7A7, SLC7A8, SLC9A4, SLFN12L, SLFN5, SLPI, SLX4IP, SMAD1, SMAD7, SMC5, SMCR8, SMIM15, SMOC1, SMOX, SMTN, SNAP23, SNAP29, SNCAIP, SNRNP200, SNTB2, SNX1, SNX18, SNX2, SOAT2, SOCS2, SORBS1, SORD, SP110, SP140, SPIC, SPINK5, SPN, SPNS3, SPOCD1, SPOP, SPOUT1, SPP1, SPPL2A, SPSB2, SPSB4, SPTAN1, SPTLC1, SPTLC2, SQOR, SRC, SRGAP3, SRI, SRL, SRPK3, SSC4D, SSC5D, SSPN, SSRP1, ST18, ST6GALNAC4, ST7, STAM, STAM2, STARD3, STARD4, STARD5, STARD8, STARD9, STAT1, STAT2, STAU2, STC2, STIM2, STK40, STOM, STOML1, STRIP1, STX11, STX2, STX4, STXBP1, STXBP2, SURF4, SVIL, SWI5, SYNPO, SYS1, SYT11, TAF5, TAGAP, TANC1, TANC2, TANK, TAP1, TARBP1, TARM1, TASOR2, TASP1, TATDN2, TBC1D10B, TBC1D12, TBC1D13, TBC1D20, TBC1D21, TBC1D23, TBC1D9, TBCE, TBCEL, TBK1, TCEAL9, TCIRG1, TCTA, TDRD5, TDRD7, TDRD9, TECPR2, TENM4, TENT4A, TENT5A, TEP1, TEX264, TF, TFAP4, TGFB1, TGM1, THEMIS2, TIAM1, TIFAB, TIPE2, TLCD3A, TLK2, TLN2, TLR1, TLR3, TLR4, TLR6, TLR7, TM6SF1, TMC8, TMCO6, TMEM106A, TMEM109, TMEM116, TMEM14C, TMEM158, TMEM171, TMEM229B, TMEM41A, TMEM87A, TMEM87B, TMX4, TNFAIP1, TNFSF10, TNS1, TOGARAM2, TOM1, TOMM34, TOP1MT, TOR1A, TOR1AIP1, TOR1AIP2, TOR2A, TOR3A, TP53, TPH2, TPM3, TPRN, TPST1, TPX2, TRABD2B, TRAF3IP3, TRAF6, TRAFD1, TREML2, TRIB3, TRIM13, TRIM14, TRIM2, TRIM21, TRIM25, TRIM29, TRIM3, TRIM36, TRIM47, TRIM5, TRIM6-TRIM34, TRIM63, TRIM65, TRIOBP, TRPC4AP, TRPM7, TRPV2, TSC1, TSHZ1, TSPAN10, TSPAN7, TSPEAR, TTC17, TTC21B, TTC3, TTC39A, TTC39C, TTC9, TTI1, TUBGCP4, TULP4, TUT7, TXNDC11, UAP1L1, UBA7, UBE2L6, UBE2Z, UBOX5, UBQLN2, UBTF, UBXN2A, UCHL1, UCKL1, UIMC1, ULK3, UNC5A, UPF2, UQCC4, URM1, USB1, USP10, USP18, USP25, USP8, UST, UTRN, VAMP1, VASP, VAT1, VEZT, VIM, VIPAS39, VIPR1, VOPP1, VPS11, VPS16, VPS18, VPS26C, VPS39, VSIG10, VTI1B, WARS1, WASF1, WASHC4, WASHC5, WDR11, WDR37, WDSUB1, WHAMM, WIPI1, WNT10A, WSB1, WWTR1, XAF1, XCR1, XRN2, YES1, YME1L1, YTHDF2, YWHAB, ZAN, ZBTB34, ZBTB41, ZBTB42, ZBTB43, ZBTB46, ZBTB6, ZBTB7B, ZC3H12C, ZC3H12D, ZC3H7A, ZCCHC2, ZDHHC12, ZDHHC2, ZDHHC5, ZFAND3, ZFP36, ZFP90, ZHX3, ZMAT3, ZMYND15, ZNF106, ZNF14, ZNF18, ZNF22, ZNF239, ZNF248, ZNF251, ZNF287, ZNF335, ZNF354C, ZNF362, ZNF398, ZNF408, ZNF446, ZNF467, ZNF469, ZNF503, ZNF583, ZNF606, ZNF616, ZNF629, ZNF638, ZNF697, ZNF729, ZNF799, ZNF821, ZNFX1, ZSCAN26, ZSCAN29, ZUP1
Column: pnas.2302143120.sd12.xlsx-Sheet0-Unnamed_1
Caption: Dataset S12 (XLSX)  Click here for additional data file

Genes (6): ATP2B4, CARD11, CIITA, KLRD1, MAML2, MAPT
Column: pnas.2302143120.sd10.xlsx-GO_Biological_Process-Up_regulated
Caption: Dataset S10 (XLSX)  Click here for additional data file

Paper: PMC10334760
